Source: Rummagene, which extracts columns of genes from supplementary tables. Genes are given as human symbols even where the study used another organism, and not in the table's order.

Genes (2474): A4GNT, AACS, AASDH, AASS, AATF, ABCA12, ABCA3, ABCB11, ABCB8, ABCB9, ABCC10, ABCC4, ABCC8, ABCG5, ABHD11, ABHD4, ABLIM2, ABRA, ABRAXAS1, ACAD10, ACAD9, ACAN, ACBD4, ACD, ACE2, ACHE, ACKR2, ACKR3, ACOX2, ACP1, ACR, ACRBP, ACSBG1, ACSBG2, ACSF2, ACSF3, ACSL3, ACVRL1, ADAD1, ADAD2, ADAM32, ADAM8, ADAMTS1, ADAMTS14, ADAMTS19, ADAMTS20, ADAP1, ADAR, ADARB1, ADAT2, ADCK5, ADCY10, ADCY2, ADD3, ADGRD1, ADGRE1, ADGRF5, ADGRG2, ADGRG3, ADGRG5, ADIPOQ, ADORA2A, ADPRM, ADRA1D, ADRB2, AFAP1, AFF3, AFM, AFMID, AFTPH, AGAP2, AGER, AGMO, AGPAT4, AGRN, AIFM2, AK5, AK8, AKAP1, AKAP10, AKAP11, AKAP12, AKAP13, AKAP6, AKAP9, AKIP1, AKIRIN1, AKNA, ALAS1, ALB, ALDH5A1, ALG11, ALG12, ALG14, ALG2, ALPK2, ALPL, AMER1, AMPH, AMT, ANGEL2, ANK1, ANKFY1, ANKIB1, ANKLE2, ANKRD10, ANKRD11, ANKRD12, ANKRD24, ANKRD33B, ANKRD35, ANPEP, ANXA7, AOPEP, AP1G2, AP3D1, AP4M1, AP5Z1, APBA2, APBA3, APLF, APLP1, APOB, APOBEC1, APOBEC2, APOE, AQP5, AR, ARAP1, ARAP3, ARFGAP1, ARHGAP18, ARHGAP20, ARHGAP22, ARHGAP25, ARHGAP30, ARHGAP31, ARHGAP32, ARHGAP36, ARHGAP45, ARHGAP9, ARHGEF10, ARHGEF10L, ARHGEF15, ARHGEF16, ARHGEF17, ARHGEF19, ARHGEF37, ARID4B, ARID5A, ARID5B, ARMC3, ARMC7, ARRDC1, ARRDC5, ARSG, ART1, ART3, ART4, ARV1, ARVCF, ASAP1, ASAP2, ASB16, ASNS, ASPG, ASPH, ASXL1, ASXL2, ASXL3, ASZ1, ATAD2, ATAD5, ATF4, ATF7IP, ATF7IP2, ATL3, ATM, ATP10B, ATP12A, ATP13A2, ATP4B, ATP5PB, ATP6V0A2, ATP7A, ATP7B, ATRN, ATXN7L1, AUH, AUTS2, AVL9, AVPR1A, AXDND1, AXIN1, B3GALT5, B4GALNT3, B4GALT1, B4GALT3, BACH1, BACH2, BAD, BAG5, BAIAP2L1, BASP1, BBOF1, BCAP29, BCAS1, BCCIP, BCHE, BCL2L11, BCL6, BCL7A, BCO1, BCS1L, BDP1, BEND7, BEST2, BFSP1, BHLHE40, BICDL2, BIN2, BLM, BLNK, BMAL2, BMP1, BMP2K, BMPER, BNC1, BNIP5, BOC, BOD1L1, BPI, BPIFB1, BPTF, BRD1, BRICD5, BRIX1, BSN, BST1, BTBD16, BTC, BTN1A1, BTNL9, BUB1, BYSL, C10orf105, C10orf71, C10orf90, C11orf24, C11orf42, C14orf39, C16orf46, C16orf54, C16orf96, C19orf38, C19orf44, C1QB, C1RL, C1orf141, C1orf159, C1orf185, C1orf210, C1orf50, C1orf94, C20orf96, C2CD2, C2CD2L, C2CD3, C3orf52, C4BPA, C5, C5orf15, C6orf132, C6orf163, C6orf58, C7, C7orf57, C8B, C8orf34, C9, C9orf152, CA9, CABIN1, CACNA1F, CACNA1G, CACNA1I, CACNB2, CACTIN, CAD, CADM2, CAGE1, CALCOCO2, CALCR, CALR3, CAMSAP1, CAMSAP3, CAPN10, CARD11, CARD14, CARMIL2, CARNS1, CARS2, CASP2, CASP6, CASP8, CASP8AP2, CASP9, CASR, CASS4, CATSPER3, CATSPER4, CBARP, CBX8, CC2D2A, CCBE1, CCDC110, CCDC122, CCDC125, CCDC141, CCDC152, CCDC154, CCDC172, CCDC175, CCDC178, CCDC181, CCDC183, CCDC22, CCDC27, CCDC30, CCDC39, CCDC40, CCDC42, CCDC59, CCDC60, CCDC66, CCDC68, CCDC73, CCDC77, CCDC78, CCDC80, CCDC83, CCDC88A, CCDC88B, CCDC89, CCDC92, CCDC93, CCL1, CCN5, CCNA2, CCNF, CCR7, CD101, CD109, CD151, CD163, CD164, CD180, CD19, CD2, CD22, CD244, CD248, CD2AP, CD300LG, CD34, CD37, CD38, CD3D, CD3G, CD44, CD47, CD5, CD6, CD79B, CD83, CD84, CD93, CDC42BPB, CDC42BPG, CDCA2, CDCA5, CDCP1, CDH1, CDH16, CDH17, CDHR1, CDHR2, CDHR3, CDHR4, CDK12, CDK5RAP2, CDK7, CDKL3, CDRT4, CEBPZ, CEND1, CENPC, CENPE, CENPM, CENPU, CENPX, CEP104, CEP126, CEP128, CEP131, CEP162, CEP20, CEP250, CEP290, CEP43, CEP55, CEP70, CEP78, CEP85L, CEP89, CERS4, CES5A, CFAP100, CFAP36, CFAP44, CFAP53, CFAP61, CFAP65, CFAP70, CFTR, CGN, CHAT, CHCHD6, CHD1L, CHD6, CHDH, CHID1, CHM, CHODL, CHORDC1, CHRNA2, CHRNE, CHST8, CHTF18, CIDEA, CILK1, CIMAP1D, CIMAP2, CIMIP1, CIMIP4, CKAP2L, CKAP5, CLCN6, CLDN20, CLDN4, CLEC1B, CLEC4F, CLGN, CLIP4, CLMN, CLPB, CLPS, CLPTM1, CMA1, CMKLR1, CMSS1, CNBD2, CNKSR1, CNNM3, CNOT12, CNTFR, CNTN2, COBL, COG1, COG4, COIL, COL10A1, COL15A1, COL17A1, COL18A1, COL1A2, COL20A1, COL22A1, COL24A1, COL27A1, COL3A1, COL4A2, COL4A4, COL4A5, COL4A6, COL6A6, COL7A1, COL8A2, COL9A1, COL9A3, COQ6, CORO2A, CP, CPA6, CPAP, CPSF1, CPT1A, CPXM1, CPZ, CRACDL, CRACR2A, CRACR2B, CRAMP1, CRAT, CREBBP, CREBZF, CREG1, CRH, CRHR2, CRISP1, CROCC, CROT, CRYBG2, CRYBG3, CSF1, CSF1R, CSRNP1, CST6, CTBP2, CTC1, CTCFL, CTDP1, CTH, CTNS, CTPS1, CTRC, CTSF, CTSH, CTSO, CTSW, CTSZ, CUL4A, CUL7, CXCL16, CXCL17, CXCR3, CYB5R1, CYBA, CYC1, CYP11A1, CYP17A1, CYP1A1, CYP27A1, CYP2R1, CYP4V2, CYP7A1, CYP7B1, CYTIP, DAB2, DACT2, DAGLB, DAXX, DBX2, DCAF6, DCAKD, DCHS1, DCHS2, DCK, DCLRE1A, DCLRE1C, DCP1B, DDX20, DDX21, DDX24, DDX54, DDX60, DEAF1, DEF6, DEF8, DEK, DEMA1, DENND1A, DENND1C, DENND3, DENND4A, DES, DFFA, DHODH, DHRS7C, DHX33, DHX37, DIDO1, DIPK1C, DIS3L2, DISP1, DISP3, DKKL1, DLEC1, DLGAP4, DLGAP5, DMBT1, DMP1, DMXL1, DNA2, DNAAF11, DNAAF5, DNAAF8, DNAJA3, DNAJC15, DNAL1, DNASE1, DNASE1L3, DNER, DNMBP, DNTTIP2, DOK1, DOK2, DOK7, DOP1B, DPAGT1, DPCD, DPH1, DPP4, DQX1, DRAXIN, DRC11, DRC3, DRC4, DRC5, DRC7, DSC2, DSC3, DSCC1, DSEL, DSG2, DSG3, DSP, DTNBP1, DUOX2, DUSP10, DYNC2I1, DZIP3, E2F7, E2F8, EAF2, EARS2, ECE1, ECHDC1, ECHS1, ECM1, ECSIT, EDAR, EDRF1, EFCAB5, EFCAB6, EFS, EGFL8, EGFLAM, EGFR, EGR2, EHBP1, EHMT2, EIF2AK2, EIF2B4, EIF3F, EIF4G3, ELAC2, ELANE, ELAPOR1, ELF3, ELL, ELP2, ELP4, ELP6, EMCN, EME1, EMILIN2, EMILIN3, EML1, EMP1, EMP2, ENDOU, ENPEP, ENPP3, ENTHD1, ENTPD5, ENTR1, ENTREP2, EOMES, EP300, EPAS1, EPB41L2, EPB41L3, EPB41L4B, EPB41L5, EPC1, EPG5, EPHA1, EPHX1, EPS8L1, EPS8L3, ERAL1, ERAP1, ERI2, ERICH3, ERICH6, ERMARD, ERMP1, ERP27, ESCO2, ESPL1, ESR1, ETAA1, ETNPPL, ETS1, EVC, EVPL, EXTL1, F10, F13A1, F2, F2RL1, F3, F5, F8, FAAP100, FAH, FAM107B, FAM120B, FAM124A, FAM124B, FAM135A, FAM135B, FAM13A, FAM161A, FAM174B, FAM193A, FAM194C, FAM216A, FAM217B, FAM221A, FAM222A, FAM234B, FAM3D, FAM89B, FAM91A1, FAN1, FANCA, FANCC, FANCD2, FANCM, FASTKD2, FASTKD4, FAT2, FAT4, FAXDC2, FBF1, FBH1, FBXO34, FBXO43, FBXO5, FBXO6, FBXW5, FBXW8, FCER1A, FCHSD1, FCMR, FCRLA, FCRLB, FDFT1, FDXR, FECH, FER1L6, FGB, FGD3, FGD5, FGD6, FGF19, FGFR4, FGFRL1, FGG, FH, FHAD1, FHL5, FHOD1, FIGLA, FIRRM, FKBP15, FLII, FLT1, FLT3, FLVCR2, FMN1, FMO2, FMO3, FNBP4, FNDC1, FNDC3A, FNDC7, FNDC8, FOCAD, FOS, FOXJ1, FOXN2, FOXN4, FOXRED1, FOXRED2, FRA10AC1, FRAS1, FREM1, FREM2, FRMD5, FRMPD1, FSAF1, FSCN3, FUS, FXYD3, FYB1, FYCO1, G2E3, GAA, GAB2, GABRQ, GAK, GALC, GALNT14, GALNT15, GALNT5, GALNTL5, GALR1, GANAB, GARIN2, GARIN3, GARNL3, GAS2L1, GAS2L2, GASK1A, GATAD2A, GBE1, GC, GCC2, GCH1, GCLC, GCM1, GCNT3, GDF15, GDF2, GDPD5, GGA1, GGA3, GIGYF1, GIN1, GINS3, GIPC2, GIT1, GJA8, GK5, GLB1, GLB1L2, GLE1, GLI2, GLI3, GLRX, GLRX3, GLT1D1, GLTPD2, GM2A, GMNC, GNAS, GOLGA3, GOLGA4, GOLGA5, GOLGB1, GOLM2, GP2, GPA33, GPAT2, GPATCH1, GPATCH4, GPBP1L1, GPC1, GPC4, GPD2, GPLD1, GPNMB, GPR107, GPR137C, GPR149, GPR151, GPR156, GPR161, GPR162, GPR17, GPR18, GPR31, GPR39, GPR50, GPR55, GPR82, GPRC5C, GPRIN1, GPRIN3, GRAMD1B, GRHL3, GRID2IP, GRIK4, GRIN2C, GRIN3A, GRK6, GRM4, GRM6, GRP, GSAP, GSDMD, GSE1, GSTT4, GTF2IRD1, GTF3A, GTF3C1, GTPBP8, GUCA1A, GUCA2B, GUCY2C, GUSB, GZMA, H1-8, HADHA, HAPLN1, HAPLN2, HASPIN, HAUS1, HAUS5, HAVCR2, HCLS1, HDAC4, HDAC6, HDDC2, HDLBP, HEATR5A, HEATR6, HEBP2, HECW1, HEG1, HELB, HELZ, HENMT1, HEPHL1, HERPUD1, HFE, HFM1, HGSNAT, HIPK4, HIVEP2, HJURP, HKDC1, HLCS, HNRNPUL1, HPGD, HPS1, HPS4, HR, HRC, HSD17B1, HSD17B13, HSD17B7, HSD3B7, HSPG2, HTATSF1, HTR3B, HTR7, HTT, HUWE1, HYAL1, HYLS1, HYOU1, IBA57, IBSP, IBTK, ICE1, ICE2, IDH2, IDO2, IFIH1, IFNB1, IFT54, IGF2R, IGFBP6, IGSF10, IGSF5, IGSF6, IGSF8, IGSF9, IGSF9B, IHO1, IKBKB, IKBKE, IKZF1, IL10, IL12RB2, IL13RA1, IL15RA, IL17RA, IL17RC, IL17RD, IL19, IL1A, IL1B, IL1R1, IL21R, IL24, IL27RA, IL2RB, IL33, IL33R, IL36RN, IL4I1, IL5RA, IL6R, IL7, ILDR1, IMMP1L, IMMT, IMPA1, IMPA2, IMPG1, INCA1, INCENP, ING5, INHA, INPP5A, INPP5E, INPP5J, INPP5K, INSM2, INSYN2A, INSYN2B, INTS1, IP6K3, IQCE, IQCF1, IQCH, IQCN, IQGAP1, IQGAP2, IQGAP3, IQSEC3, IRAG1, IRAK1, IRAK2, IRAK4, IRF9, ISG20, IST1, ITFG1, ITGA2B, ITGA5, ITGA7, ITGAE, ITIH1, ITIH4, ITIH5, ITPKB, ITPKC, ITPRIPL1, ITSN2, IYD, IZUMO3, JAK2, JARID2, JCAD, JPH3, KANK1, KANK3, KANSL1L, KARS1, KASH5, KCNA1, KCNA6, KCNAB1, KCNG1, KCNG4, KCNH3, KCNU1, KDM2B, KDM4B, KDM8, KDSR, KERA, KIAA0319L, KIAA0408, KIAA0586, KIAA0753, KIAA1210, KIAA1328, KIAA1549, KIAA1614, KIAA1671, KIAA1755, KIAA1958, KIF11, KIF15, KIF17, KIF18A, KIF24, KIF27, KIF6, KIRREL1, KIZ, KLF17, KLF4, KLHDC4, KLHDC7A, KLHDC9, KLHL1, KLHL35, KLHL42, KLK5, KMT2C, KMT5B, KNDC1, KNL1, KPNA7, KRI1, KRT13, KRT15, KRT17, KRT19, KRT36, KRT78, KRT80, KXD1, KY, KYAT1, L3MBTL3, LAD1, LAG3, LAMA1, LAMA2, LAMC3, LAMP2, LAMP5, LANCL1, LAT, LATS2, LCA5, LCK, LCT, LCTL, LDB3, LDLR, LDLRAP1, LEMD2, LEMD3, LEPR, LETMD1, LGALS12, LGALS3BP, LGI4, LGMN, LGSN, LHX5, LIFR, LIMA1, LINGO4, LIPA, LIPC, LIPH, LIPK, LMNTD1, LMO7, LMOD3, LMTK2, LNX1, LONRF3, LPAR2, LPCAT1, LPIN1, LPIN3, LPO, LPP, LPXN, LRBA, LRG1, LRGUK, LRIT2, LRP1, LRPAP1, LRRC14B, LRRC15, LRRC25, LRRC34, LRRC45, LRRC47, LRRC59, LRRC63, LRRC66, LRRC8E, LRRCC1, LRRFIP1, LRRIQ4, LRRN4, LRSAM1, LSG1, LSM14B, LSS, LTB, LTBP2, LTBR, LTF, LY6H, LYAR, LYL1, LYPD3, LYPD4, LYPLAL1, LYZL4, MAB21L3, MAGEB18, MAGED1, MAGED2, MAGI3, MAJIN, MAMDC4, MAML2, MAMLD1, MAN2C1, MANSC1, MANSC4, MAOA, MAP1A, MAP1B, MAP1S, MAP3K14, MAP3K20, MAP3K4, MAP3K5, MAP4K5, MAP7, MAP7D3, MAPK8IP2, MAPK8IP3, MAPKBP1, MAPT, MASP2, MAST1, MAST4, MASTL, MATCAP1, MATN3, MAVS, MB, MBD1, MBD3, MBD4, MBD6, MBLAC2, MBOAT2, MCC, MCM10, MCM8, MCM9, MCOLN3, MCPH1, MCRIP2, MCTP2, MDC1, MDFIC, MDH1B, MDM4, MEAK7, MED12, MED8, MEFV, MEGF6, MEI1, MELTF, MERTK, METTL15, METTL22, MEX3C, MFAP5, MFGE8, MGAT4B, MGME1, MIA3, MICU3, MIDN, MIEF2, MIEN1, MIMS2, MINAR1, MIS18BP1, MISP, MITD1, MKI67, MLC1, MLH3, MLIP, MLLT10, MLPH, MLXIP, MLXIPL, MMAA, MME, MMP2, MMP27, MMP8, MMRN1, MMRN2, MNAT1, MNMIP1, MOB2, MOCOS, MOK, MOV10, MOV10L1, MPG, MPL, MPP7, MRE11, MREG, MRI1, MRM2, MRM3, MRNIP, MROH2B, MRPL17, MRPL3, MRPL47, MRPL51, MRPS2, MRPS30, MRPS31, MRPS5, MRTFB, MS4A1, MS4A2, MSANTD2, MSH2, MSH4, MSH6, MSR1, MTBP, MTCL1, MTERF2, MTG2, MTHFD1L, MTIF3, MTMR4, MTNAP1, MTTP, MUC15, MUC20, MVP, MYBBP1A, MYBL2, MYBPC1, MYBPC2, MYCBPAP, MYG1, MYH11, MYL10, MYL3, MYL6B, MYLK, MYLK2, MYLK3, MYO16, MYO18B, MYO1H, MYO5C, MYOM1, MYOM2, MYOM3, MYRF, MYRIP, MYT1, MYT1L, N4BP3, NAA16, NAGPA, NANOS3, NAP1L4, NASP, NBAS, NBEAL1, NBEAL2, NCAPD2, NCAPD3, NCAPH, NCF2, NCKAP5, NCMAP, NCR1, NCSTN, NDC80, NDE1, NDN, NDUFAF4, NDUFB4, NDUFB7, NDUFS2, NDUFS5, NECAP1, NECTIN2, NEDD1, NEDD4, NEFM, NEIL1, NEK4, NELFE, NEMF, NES, NETO1, NFAM1, NFATC1, NFATC2IP, NFE2L1, NFE2L3, NFKBIB, NFX1, NGF, NHEJ1, NHLRC3, NHSL1, NID2, NIF3L1, NIFK, NIN, NIPAL2, NISCH, NLRC3, NLRP5, NME8, NMNAT3, NMRK1, NMUR2, NOBOX, NOC2L, NOC4L, NOCT, NOD1, NOL6, NOL8, NOLC1, NOP14, NOP2, NOTCH2, NOTCH3, NOTCH4, NOTO, NPAS4, NPAT, NPC1, NPHP1, NPHP4, NPHS1, NPY1R, NR2C1, NR4A1, NRAP, NRK, NRROS, NSD2, NSG1, NSMAF, NT5DC2, NT5E, NTPCR, NTRK2, NUBP2, NUDT14, NUDT17, NUDT18, NUDT2, NUMA1, NUP155, NUP210, NUP42, NUP85, NUSAP1, NUTM1, NYAP1, NYAP2, OAF, OCA2, OCLN, ODAD1, ODF2L, ODR4, OFD1, OGFOD1, OGFR, OGN, OIP5, OLFML2B, OLR1, ORAI2, ORC5, OSBPL11, OSBPL2, OSBPL3, OSCP1, OSER1, OSM, OSMR, OSTN, OXSM, P2RX6, P2RY14, P3H1, P3H2, P3H3, PACC1, PACS2, PADI2, PAF1, PAFAH1B3, PAH, PAK1IP1, PALM3, PANX3, PAOX, PAPOLG, PARD3, PARP14, PARP9, PARPBP, PASK, PATJ, PCARE, PCBP4, PCDH12, PCM1, PCNX4, PCOLCE, PCSK1, PCSK4, PDCD1LG2, PDHX, PDILT, PDPN, PDXK, PDZD2, PDZK1IP1, PEG3, PERM1, PEX13, PEX16, PEX2, PEX26, PFAS, PGC, PGCKA1, PGD, PGLYRP2, PGS1, PHEX, PHF19, PHF20L1, PHF3, PHLDB1, PHLDB3, PHLPP2, PHRF1, PIDD1, PIEZO2, PIGQ, PIGR, PIGW, PIK3C2G, PIK3R5, PITPNM1, PITRM1, PIWIL4, PJA1, PKD1, PKHD1, PKHD1L1, PKIB, PKLR, PKMYT1, PKP3, PLA1A, PLA2G10, PLA2G1B, PLA2G2D, PLA2G4D, PLA2G4E, PLA2G4F, PLA2G7, PLAC8, PLAGL1, PLAU, PLAUR, PLB1, PLBD1, PLCB1, PLCZ1, PLEKHA7, PLEKHG2, PLEKHG4, PLEKHG6, PLEKHH1, PLEKHS1, PLIN3, PLK4, PLSCR3, PLSCR4, PLTP, PLVAP, PLXDC1, PLXND1, PM20D2, PMFBP1, PMPCA, PMS1, PNLIP, PNMT, PNN, PNPLA3, PNPLA8, POC5, PODNL1, PODXL, PODXL2, POLD1, POLH, POLK, POLL, POLN, POLR1A, POLRMT, POMC, POMGNT2, POPDC3, POR, PPARGC1A, PPARGC1B, PPIL2, PPIP5K1, PPL, PPM1F, PPM1G, PPP1R13B, PPP1R13L, PPP1R14D, PPP1R15A, PPP1R15B, PPP1R26, PPP1R3A, PPP1R3F, PPP2R3A, PPP6R1, PPP6R2, PPWD1, PRAG1, PRAM1, PRCP, PRDM14, PRDM16, PRF1, PRIMPOL, PRKAG3, PRKAR2A, PRKAR2B, PRKCI, PRKN, PRMT2IP, PRMT9, PROC, PROCA1, PROCR, PROM2, PRP4K, PRR14, PRR14L, PRRC2A, PRRC2B, PRRG4, PRRT3, PRSS16, PRSS27, PRSS36, PRSS38, PRSS53, PRSS54, PRSS55, PRTG, PRUNE2, PRXL2C, PSD2, PSMB11, PSMB5, PTCD3, PTCH1, PTCRA, PTGDR, PTGS1, PTHLH, PTK2, PTPDC1, PTPN1, PTPN14, PTPN22, PTPRC, PTPRF, PTPRJ, PTPRN, PTRHD1, PURG, PUS3, PWWP3B, PXDN, PXMP4, PYGL, QRICH2, QSOX1, R3HCC1, RAB11FIP3, RAB3GAP2, RAB3IP, RAB44, RABL6, RAD1, RAD17, RAD51AP1, RAD51D, RADX, RALGAPA2, RANBP2, RANBP3L, RAPGEF3, RARRES2, RASAL2, RASGRP4, RASIP1, RASL11A, RASSF6, RB1CC1, RBBP8NL, RBKS, RBM19, RBM26, RBM28, RBM38, RBP3, RCSD1, REC8, RECQL5, REEP2, RELCH, RESF1, REV3L, RFX6, RFX7, RGMA, RGS12, RGS18, RGS22, RGS9, RGS9BP, RHBDD1, RIF1, RIMBP2, RIMKLA, RIN1, RIN3, RIOK3, RIOX2, RIPK1, RIPK4, RIPOR1, RITA1, RMDN1, RMDN2, RMDN3, RMI1, RNASEH2C, RNASEL, RNF157, RNF17, RNF186, RNF216, RNF25, RNF32, RNF40, RNH1, RNLS, ROBO4, ROS1, RP1L1, RPA2, RPAP1, RPF1, RPGR, RPGRIP1, RPGRIP1L, RPN1, RPP40, RPS6KC1, RRBP1, RREB1, RRH, RRP12, RRP1B, RSF1, RSPH4A, RTF2, RTKN, RTL9, RTN1, RUBCN, RUBCNL, RUFY4, RUNDC3A, RUSC1, RUSC2, RXFP1, RXFP2, RYR1, S100A9, S100G, S100PBP, S1PR4, SAAL1, SACK1A, SACK1B, SACK1D, SACK1G, SALL3, SAMD14, SAMD7, SAXO1, SAXO4, SAXO6, SBSN, SCAF1, SCAP, SCAPER, SCARA3, SCARF1, SCARF2, SCEL, SCIMP, SCMH1, SCN10A, SCN11A, SCN4A, SCN8A, SCNN1A, SCNN1B, SCNN1G, SCPEP1, SCRN3, SCYL1, SCYL3, SDC1, SDF4, SDHA, SDK1, SDK2, SEBOX, SEC16A, SEC16B, SEC22C, SEC24D, SEC31A, SECISBP2, SEL1L3, SELP, SEMA4A, SEMA4B, SEMA4D, SEMA6A, SEMA7A, SERINC2, SERINC3, SERINC5, SERPINA5, SERPINA6, SERPINA7, SERPINB10, SERPINE1, SERPINF2, SERPING1, SERPINH1, SERTAD2, SETD1B, SETD2, SETD5, SETDB2, SETX, SFI1, SFMBT2, SFTPB, SGCD, SGPP2, SGSH, SH2D3C, SH2D4A, SH3BP1, SH3D19, SH3RF2, SHANK2, SHBG, SHCBP1L, SHOC1, SHPRH, SHROOM1, SHROOM2, SHROOM3, SHROOM4, SI, SIDT1, SIDT2, SIGLEC1, SIN3B, SIPA1, SIPA1L2, SIRT2, SKAP1, SKAP2, SKI, SLA2, SLAMF6, SLAMF7, SLAMF8, SLC10A3, SLC10A6, SLC11A2, SLC12A8, SLC13A2, SLC14A2, SLC15A1, SLC15A3, SLC15A4, SLC16A1, SLC16A10, SLC16A14, SLC16A4, SLC16A5, SLC16A6, SLC17A1, SLC19A1, SLC19A2, SLC1A1, SLC20A1, SLC22A14, SLC22A16, SLC24A1, SLC26A11, SLC26A2, SLC29A2, SLC30A1, SLC30A2, SLC30A5, SLC34A1, SLC34A2, SLC35B2, SLC36A1, SLC36A2, SLC36A4, SLC37A2, SLC38A10, SLC39A1, SLC39A4, SLC39A5, SLC40A1, SLC43A1, SLC43A3, SLC44A2, SLC44A4, SLC44A5, SLC45A4, SLC46A1, SLC46A2, SLC4A11, SLC5A10, SLC5A11, SLC5A5, SLC5A8, SLC6A17, SLC6A2, SLC6A20, SLC6A3, SLC75A1, SLC7A1, SLC8B1, SLC9C1, SLCO2B1, SLCO4C1, SLCO5A1, SLF1, SLFNL1, SLIT3, SLK, SLX4, SMARCA1, SMARCAL1, SMC5, SMC6, SMG6, SMPD1, SMTNL1, SMYD1, SMYD4, SNAPC4, SNCAIP, SNPH, SNTA1, SNX15, SNX16, SNX19, SNX20, SNX25, SNX31, SOAT2, SORL1, SP2, SPA17, SPAG17, SPAG5, SPARCL1, SPART, SPATA16, SPATA18, SPATA21, SPATA25, SPATA31G1, SPATA6L, SPATA7, SPATC1, SPATS1, SPDYA, SPEG, SPG11, SPHKAP, SPICE1, SPIDR, SPINDOC, SPINK6, SPINT2, SPMAP2, SPN, SPNS3, SPR, SPRTN, SPTA1, SPTBN2, SPTY2D1, SPZ1, SRBD1, SRPX2, SSH1, SSH3, ST14, ST6GALNAC6, STAB2, STAM2, STAR, STARD7, STAT6, STAU1, STEAP3, STIL, STIM1, STING1, STKLD1, STN1, STOM, STOX1, STPG1, STRA6, STRA8, STRN, STXBP2, STYXL1, SUMF2, SUN1, SUN2, SURF1, SURF2, SURF4, SUSD4, SV2B, SVEP1, SWSAP1, SWT1, SYBU, SYCE2, SYCP2L, SYDE2, SYK, SYNE3, SYNGR2, SYNJ2, SYNM, SYNPO2, SYNRG, SYTL3, SYTL5, TAB1, TAC3, TACC1, TACC2, TACC3, TADA2A, TAF1B, TAF1C, TAF2, TAF3, TAMM41, TANC1, TAPBPL, TARBP1, TBATA, TBC1D1, TBC1D2, TBC1D22A, TBC1D25, TBC1D31, TBC1D9B, TBCD, TBL3, TBX21, TBXA2R, TBXAS1, TBXT, TCERG1L, TCF25, TCF3, TCHP, TCN2, TCOF1, TCTN1, TCTN3, TDO2, TDRD1, TDRD6, TDRD7, TDRD9, TDRP, TEAD4, TECPR1, TECPR2, TEKTIP1, TEKTL1, TELO2, TEP1, TERB2, TERF1, TERF2, TERT, TESK1, TET2, TET3, TEX14, TEX2, TEX264, TFR2, TG, TGFBI, TGFBR3, TGM2, TGM3, THBS4, THEMIS2, THOC3, THPO, THSD7A, TIAM2, TICRR, TIFAB, TIGAR, TIMM50, TIMP1, TINAG, TINF2, TIPARP, TJP2, TLCD5, TLL2, TLN2, TLR1, TLR3, TLR4, TLR8, TM2D2, TM2D3, TMA16, TMBIM1, TMC4, TMCO5A, TMEM108, TMEM116, TMEM120A, TMEM123, TMEM129, TMEM132E, TMEM144, TMEM150B, TMEM154, TMEM171, TMEM176B, TMEM201, TMEM236, TMEM242, TMEM247, TMEM26, TMEM268, TMEM45B, TMEM52B, TMEM62, TMEM63A, TMEM63C, TMEM67, TMEM70, TMEM71, TMEM81, TMEM87B, TMEM88, TMEM9B, TMF1, TMPRSS11D, TMPRSS11E, TMPRSS12, TMPRSS13, TMPRSS4, TMPRSS6, TMPRSS7, TMTC4, TNC, TNFRSF1A, TNFRSF1B, TNFRSF25, TNFRSF4, TNFSF14, TNIP2, TNIP3, TNK1, TNN, TNR, TNRC18, TNRC6C, TNS1, TNS3, TOGARAM1, TONSL, TOP3A, TOP3B, TOP6BL, TOPAZ1, TOPBP1, TOR1AIP2, TP53, TP53BP1, TP53TG5, TPCN2, TPI1, TPX2, TRAF2, TRAF3IP3, TRAF5, TRANK1, TRAPPC11, TRAPPC12, TRAPPC8, TRARG1, TRAT1, TREML1, TREML2, TREX2, TRIB1, TRIM25, TRIM29, TRIM45, TRIM55, TRIM58, TRIM65, TRIM66, TRIP6, TRMT44, TROAP, TRPM4, TRPM6, TRPV5, TRPV6, TSC2, TSGA10IP, TSHZ2, TSHZ3, TSLIG3C, TSNAXIP1, TSPAN17, TSPOAP1, TSPYL1, TTBK1, TTC17, TTC21B, TTC23, TTC28, TTC38, TTC4, TTC6, TTC7A, TTF1, TTF2, TTI1, TTL, TTLL1, TTLL5, TUBB1, TUBGCP6, TULP4, TUT4, TUT7, TXK, TXLNA, TXNRD1, TXNRD2, TYK2, TYRO3, UBA1, UBAC1, UBE2G2, UBE2J1, UBE2U, UBE3D, UBXN10, UBXN11, UBXN2A, UCK1, UMODL1, UNC13C, UNC45A, UNC5CL, UNC79, UPF3A, UPK3A, UPRT, URB1, URGCP, UROD, USF3, USHBP1, USP1, USP10, USP11, USP36, USP42, USP43, USP44, USP5, USP6NL, USPL1, UTP6, UVRAG, UVSSA, VCAN, VDR, VEGFD, VGLL1, VIL1, VILL, VIPR1, VIPR2, VPS13A, VPS13C, VPS35, VPS9D1, VRK2, VRK3, VSIG1, VSTM4, VTCN1, VTN, VWA7, VWF, WASF2, WASL, WDCP, WDFY4, WDHD1, WDR11, WDR25, WDR36, WDR62, WDR7, WDR72, WDR73, WDR90, WDR97, WFDC2, WNK1, WNK2, WNK3, WNK4, WRAP53, WRN, WWC2, XCR1, XPC, XPNPEP1, XPNPEP3, XPR1, XRCC1, XRCC5, XRRA1, YDJC, YIF1B, YJEFN3, YTHDF1, ZAR1L, ZBBX, ZBED8, ZBTB24, ZBTB49, ZC2HC1C, ZC3H13, ZC3H3, ZC3H6, ZC3H8, ZC3HAV1, ZCCHC4, ZCCHC7, ZCWPW1, ZEB1, ZFAND4, ZFAT, ZFC3H1, ZFYVE26, ZFYVE28, ZHX3, ZMAT1, ZMIZ1, ZMYND15, ZNF142, ZNF180, ZNF219, ZNF235, ZNF263, ZNF275, ZNF280D, ZNF292, ZNF316, ZNF318, ZNF358, ZNF366, ZNF394, ZNF398, ZNF407, ZNF428, ZNF438, ZNF445, ZNF473, ZNF483, ZNF512B, ZNF516, ZNF518A, ZNF526, ZNF541, ZNF574, ZNF622, ZNF638, ZNF646, ZNF667, ZNF692, ZNF699, ZNF746, ZNF777, ZNF791, ZNF804A, ZNF804B, ZNF831, ZNFX1, ZNHIT2, ZP2, ZPBP, ZSCAN20, ZSCAN25, ZSCAN29, ZSWIM3, ZYX
Column: mmc14.xlsx-Table_S13-Unnamed_1

Genes (194): A4GNT, ABCA5, ABCD2, ACOT6, ADAM28, ADGRB3, ADSS2, AKR1A1, ANO6, AP3B2, APBB1IP, ASAP1, ASNS, ATP13A4, B4GALT1, BBS2, BCO1, BIRC2, BMP15, BRINP3, C16orf46, C2orf72, CA2, CABP2, CADPS2, CALCR, CD164, CD48, CDCA7L, CDH4, CDH9, CLDN6, COL19A1, COL24A1, COQ4, CPA6, CPZ, CREG1, CRISP2, CRTAM, DGKH, DHX9, DMXL1, DNASE2B, DPY19L1, DRC11, DSC3, DUOX2, ECE1, EFR3A, ENPP3, FAM184B, FBN2, FLVCR1, FN3K, FNDC3A, FRK, FSTL4, GABRA6, GARIN5A, GEN1, GIPR, GNAO1, GOLM1, GORASP1, GPR153, GPRASP2, GRIP2, GRK1, GRM5, GYS1, HAPLN3, HAUS3, HEATR5A, HENMT1, HNRNPDL, HSF2BP, HTR4, IFNGR1, IL15, IMPG1, INPP4B, KLHL1, KRT14, LCK, LHFPL7, LPIN1, LPO, LRIG3, MAK, MAN1A1, MANEA, MAP4K1, MARK1, MCM9, MED13L, MEP1B, MMP13, MTRF1L, MTRR, MYBPC3, MYO1H, MYO5C, NARF, NCR1, NDRG1, NDUFA6, NEMP2, NHSL1, NQO2, NUP210L, PALM3, PGLYRP2, PKNOX1, POLR3G, PRKCZ, PRKD1, PSMG3, PTGS2, PTX3, PYGL, RAB13, RANBP10, RASGEF1C, RCHY1, RINL, RNF20, ROCK2, RRM2B, RTP4, S100A5, SCN11A, SCN3A, SCNN1B, SEC14L5, SFR1, SFTPD, SH3TC2, SI, SLC11A2, SLC13A3, SLC16A7, SLC18A1, SLC24A2, SLC27A2, SLC34A2, SLC41A3, SLC51B, SLC5A8, SLC5A9, SLC7A2, SLC7A9, SLC9A2, SLC9B2, SMARCA1, SMPDL3B, SORCS3, SPDYA, SPINK1, SPINK6, SPTA1, STPG1, SUMF2, SYCP2, SYNGR4, TANC1, TBC1D9B, TBCB, TEDC1, TFF3, THAP12, THEM4, TIMM29, TLR6, TMEM132D, TNN, TRIM21, TRIM36, TRPC6, TTI2, TXK, TYRP1, UGGT2, UPF3A, USP10, USP43, VARS2, VIPR1, WDR55, WDR76, WEE2, WWC1, ZNF180, ZSWIM5
Column: mmc14.xlsx-Table_S13-Unnamed_6

Genes (195): A4GNT, ABCA5, ABCD2, ACOT6, ADAM28, ADGRB3, ADSS2, AKR1A1, ANO6, AP3B2, APBB1IP, ASAP1, ASNS, ATP13A4, B4GALT1, BBS2, BCO1, BIRC2, BMP15, BRINP3, C16orf46, C2orf72, CA2, CABP2, CADPS2, CALCR, CD164, CD48, CDCA7L, CDH4, CDH9, CLDN6, COL19A1, COL24A1, COQ4, CPA6, CPZ, CREG1, CRISP2, CRTAM, DGKH, DHX9, DMXL1, DNASE2B, DPY19L1, DRC11, DSC3, DUOX2, ECE1, EFR3A, ENPP3, FAM184B, FBN2, FLVCR1, FN3K, FNDC3A, FRK, FSTL4, GABRA6, GARIN5A, GEN1, GIPR, GNAO1, GOLM1, GORASP1, GPR153, GPRASP2, GRIP2, GRK1, GRM5, GYS1, HAPLN3, HAUS3, HEATR5A, HENMT1, HNRNPDL, HSF2BP, HTR4, IFNGR1, IL15, IMPG1, INPP4B, KLHL1, KRT14, LCK, LHFPL7, LPIN1, LPO, LRIG3, MAK, MAN1A1, MANEA, MAP4K1, MARK1, MCM9, MED13L, MEP1B, MMP13, MTRF1L, MTRR, MYBPC3, MYO1H, MYO5C, NARF, NCR1, NDRG1, NDUFA6, NEMP2, NHSL1, NQO2, NUP210L, PALM3, PGLYRP2, PKNOX1, POLR3G, PRKCZ, PRKD1, PSMG3, PTGS2, PTX3, PYGL, RAB13, RANBP10, RASGEF1C, RCHY1, RINL, RNF20, ROCK2, RRM2B, RTP4, S100A5, SCN11A, SCN3A, SCNM1, SCNN1B, SEC14L5, SFR1, SFTPD, SH3TC2, SI, SLC11A2, SLC13A3, SLC16A7, SLC18A1, SLC24A2, SLC27A2, SLC34A2, SLC41A3, SLC51B, SLC5A8, SLC5A9, SLC7A2, SLC7A9, SLC9A2, SLC9B2, SMARCA1, SMPDL3B, SORCS3, SPDYA, SPINK1, SPINK6, SPTA1, STPG1, SUMF2, SYCP2, SYNGR4, TANC1, TBC1D9B, TBCB, TEDC1, TFF3, THAP12, THEM4, TIMM29, TLR6, TMEM132D, TNN, TRIM21, TRIM36, TRPC6, TTI2, TXK, TYRP1, UGGT2, UPF3A, USP10, USP43, VARS2, VIPR1, WDR55, WDR76, WEE2, WWC1, ZNF180, ZSWIM5
Column: mmc14.xlsx-Table_S13-Unnamed_7

Paper: PMC8980745 (part 30 of 35)
